Paper: PMC10559978
Gene lists read by software from the paper's tables and supplementary files (Rummagene). Names were converted to human gene symbols, whatever the organism studied; row order is not kept.

Column: mmc2.xlsx-genes-Ensembl_id
Caption: Multimedia component 2
Genes (2292): CALML5 DIO2 ARAF RPS6 IGF2 HOMER2 HSPA1B CTF1 RALGDS CCR2 FYB1 SELE CCKAR TNXB PLK4 IRF3 ITGA2B IL22RA1 RRM2B AMH KCNJ8 AGPAT5 CACNA2D4 KRT10 BIRC3 CSH1 CRK RBPJL COL6A6 MFN2 GDF7 ZNF274 PRMT1 LAMTOR5 DRD2 ACVR1 GAB1 INSL3 ROR1 GNAQ CYTH1 CLEC4M TTI1 PGK1 CSNK1G2 AFDN PGF ACSBG2 KIF3A CSNK1D KDR PIP5K1C PYDC1 DUSP8 RASA1 GNG2 CAMK4 AKT1S1 SSTR2 ATP1A1 GNG13 PPP2R5D EIF4E2 LOC102724428 APH1B TRAF5 UCP1 NAIP GNB2 TEAD3 LAMA2 PIK3CA TLR8 P2RX6 NFATC1 IFNA2 BAD CCL8 AGPAT1 AGRP IL25 RNASEL CFTR TH LHCGR G6PC1 CARD11 BTK EXOC2 TNC EFNA2 ITGA9 DDB2 DGKG IRGM BEX3 SOS1 CASQ2 BCAR1 KCNJ2 CCL3 PRICKLE1 SHC4 CACNA1E PRDM4 IL31RA PTGER2 WNT7B STAT4 NUMB LILRB1 TNFRSF1A LIPE ARAP3 STK3 IL13RA1 IKBKE PRKAG3 CD81 FRAT2 CCL16 DOCK4 LAT ULK1 DEFA1B TBL1XR1 VEGFA TLE6 GPR161 PLPP1 NLRP3 GRIN2B BID DDIT3 BMP7 PIAS2 PIK3R4 BRAF CCL25 ADAM17 PPP3R2 MGRN1 COMP STAT3 ITPR1 GCK ATP2A3 P2RX7 SUCNR1 PIAS4 DVL2 HOMER3 RASAL1 SIPA1L1 DAXX MYB HRH1 GRM1 CXCR6 NEO1 NFATC2 SNAI2 DAB2IP KRT33B PSTPIP1 CCND3 BMP5 INPPL1 TSLP RARA BMPR1B TLN2 CREB3L1 LPIN1 CD82 CDK2 ME1 IFNLR1 GNB4 MAPK1 COL9A3 CCNE2 ITPKA ACTG1 CDK6 IFNL3 BDNF MAPK6 ADORA1 MAP3K12 FGF6 CACNA1S IL1R1 SRC STIM1 NF2 TOLLIP ADCY9 MAGI1 TLR6 PTAFR PPP2R2D WIF1 CHEK2 PHKG2 TP73 FADS2 TICAM1 AGAP2 HIF1A COL4A4 PLA1A GNB5 MATK MAP3K3 SLC2A4 KNG1 BLNK MMP1 AKR1C3 OAS1 APC2 IFNL1 KCNMB4 COL9A1 MAPK8 KIT MYL6B RGMA MRAS EGF PLA2G2A PTPRC IRAK3 PTCH2 XCL1 KRT33A AVPR1B PLA2G4F SRF LRP5 TP53AIP1 BRCA1 KRAS ADRA2C IQCE TNF CTNND1 JMJD7-PLA2G4B NRG3 HOMER1 PTEN PSEN2 NOTCH3 PHKG1 FABP6 CARD8 RPS6KA6 LTBR PRKAR2A PFN1 RBCK1 CNGA4 CCR3 PLPP3 FCGR2B MAP1LC3A LIF TLR7 TP53I3 LILRB5 PRKAG2 ATP6V1C1 LAMC1 IFNA4 CYSLTR1 XCL2 LDHA STK4 GNRH1 RNF43 LY96 RAG2 DUSP7 RRM2 HSD17B7 EFNA5 GABARAPL2 SNW1 SOS2 LFNG MOB1B THBS2 S100A8 AMHR2 ANTXR1 DEFA6 DNM1L VAV3 FABP3 IL27 CHRM5 ATG12 MAPK8IP1 CSNK2A2 CNTF IL6ST VANGL2 GRIN2D PPBP WWC1 ANGPT2 CNGA2 OSM FZD7 EBAG9 ADAR GNRHR PARD3 FXYD2 MED30 ISG15 TACR2 ACVR1B LATS2 CARD10 CASTOR2 ATP6V1H FNIP1 FGF7 IL20RA CDKN1B GDNF EPHA2 LPAR1 KITLG RAPGEF6 TNFRSF1B RASA4 PTCH1 PRKAB1 DTX1 EDN1 RRAS BMP6 MED27 SCD JAK3 IRAK4 LPAR4 HNF4A CCNB3 MDM4 BECN2 SGK1 PLCD3 HTR2B AMOT CRB1 CD8A PLA2G2F PLK3 TRAF3IP2 NOG NTF4 CD72 HMGCR STING1 SPHK1 EPOR FZD1 FBN1 GNAI3 BMP8A SRSF1 CCL19 PARD6G CACNB4 PTPN11 STAT6 APOA1 MAP1LC3B2 HTR4 MAGI3 NRG1 RXRG EIF4E1B FBXO25 CHRNA7 ACACB CYP8B1 ATXN1 SMAD9 CDK4 BMP4 COL6A5 AKT3 IFNA17 PLA2G10 BMP8B TNNC2 CSF3 GPHA2 SSTR1 PTGS2 CYSLTR2 IFNB1 NPR2 MAPK3 CASP1 LDHC DEFA3 LIFR MEF2A CALML4 SUFU INS ADORA2B ATP1B1 DEGS2 TRIP6 MAGED1 RAPGEF1 CREB3L3 LAMC3 ANTXR2 SCARB1 CSF1R IFNA1 CD4 RNF125 CRH PPP1CA PPP2R2B GABBR1 DKK2 DHH DGKD PLCD4 IL24 CAMKK2 LBP NTRK2 EDA CHRD ATF4 RASAL3 RAPGEF5 PRKAR1B ECSIT GNG5 IL11 PPP2CB ROR2 RAB11B HSD3B2 TLR9 RCHY1 FLT3LG CYTH3 FLNA EDNRA ARHGDIB PTPN1 CARD16 EDA2R RLN1 RPS6KB2 DUSP10 VEGFB ATP1A4 HSD17B2 TNFRSF11A KRT13 ACOX3 FGF16 DEFB103B PIM1 PDE3A SCUBE2 CSNK2A3 POMC MIOS EREG MAPK8IP3 PPP1R3E PLD1 KCNJ6 LILRB3 APBB1IP GRK4 PYGB FZD6 PPP1CC HDAC1 ELF5 SUGT1 LAMB3 IL6 MS4A2 TXN ROCK2 DGKH POPDC1 SIK1 CLIP1 PLN GNB1 SKAP1 DGKA PITX2 SLC25A4 MAPK9 CCNG1 SFRP1 CD3G CYCS PIK3R1 MMP13 FGF18 TBC1D1 HSPB1 GHSR ANGPT1 PHKA1 CAMK1G BRAP SGPP2 PF4V1 MAPK8IP2 COL1A2 FOS MAX CCR4 CERS5 VCAM1 HCN2 ORAI2 AQP7B RAB5B ATP6V1A ADCY7 TSC2 PF4 FGF2 TRAF4 NPPA PDE3B IFITM1 WNT10A LPL RAC3 MEGF8 HTR6 ALDOA MED4 IL22RA2 COL9A2 SFRP2 CNR1 WNT2 NOX4 CACNB2 RAB14 TLE4 RAP1GAP CAMK1D VANGL1 RAPGEF2 LHB KCNJ3 IFNG GNG3 SENP2 YWHAH ZFYVE9 DRD1 SERPINB5 TKFC FGF10 RNF152 THRA PPP2CA ITGB3 FRMD1 THPO CXCR2 GLP1R WNT8A P2RX5 GRK5 SP1 NFATC4 IL17F ABCC4 SSTR5 PARP1 GNAO1 IBSP FLNC CDH1 GRK7 CCL24 CDK1 BCL2 HSPA1A SORT1 COL1A1 GRAP2 LEPR CACNB3 RGL1 TEC SHC1 PRLR CD8B CSNK1A1 MCOLN2 ANGPTL4 HHATL HDAC2 TNFRSF13C GRM4 BAMBI MAP3K8 PFKFB2 CXCL6 FRAT1 APLNR PLCB4 LRP2 IL12A NOTCH1 TNFSF11 GPR119 ARF6 MC2R FBXW11 ADCYAP1R1 EDAR GPRC6A PPP2R5E SMAD5 MYD88 MAP3K7 WNT5A PARD6A KRT23 ITGB6 PREX1 C8orf44-SGK3 EEF2K SLC27A2 PPP1R3C CNGA1 FLT4 CD209 NLRX1 ZNRF3 RRAGA ASPH ENO1 PKLR FLOT2 SLC25A31 PDE2A MKNK1 RALGAPA2 LGR4 EPO ADIPOR1 KRT20 FGR ERC1 TCF7L1 RAP1B RLN2 CD79A OSMR IFIH1 CXCL13 IFNGR2 EIF4E TLR2 WNT11 ADRA2B CCL26 DEFB103A TGFBR1 CCL1 SFN LPIN2 ZAP70 GRIN2C EGR2 TCF7 MYLK2 TBL1Y TNNC1 CACNA2D3 GADD45B PLK1 CXCL9 RPRM CHRM3 PLCG2 PAK1 ILK PGK2 TBXA2R CXCL14 KRT28 BCL3 PDE4C SFRP5 CCNE1 CASQ1 CYP11A1 PIK3CD TBKBP1 TGFB2 NFKBIE KRT19 RNF31 PRKD2 ADRA1B HSP90AB1 DGKE GORAB EFNA4 CRTC2 CTNNA1 MMP9 DKK1 FLCN S100A7A LEF1 CCL11 MYL3 PTK2 NCOA1 ORAI3 EDARADD KRT39 GREM1 SLC25A6 EIF4B ATP2B4 RSPO3 ALOX5 TNR GNG11 APOC3 YWHAB NFATC3 LPAR3 NRAS INPP5A WNT9A PDE10A VIPR2 IFNA6 MED16 EDN3 ITGB7 DLG3 PPP1R1B MED24 BMP15 ENAH ADRA1A CASP9 DDX3X PLIN1 NCOR2 CREB5 PAK5 AVPR1A IGF1R ADCY2 F2 E2F4 ITGA1 TACR3 LIMD1 IL1B SGPP1 NFKBIA MAPKAPK2 DNM3 DVL3 RBL1 EP300 IL18 RELN CSNK1G1 ENO3 SIPA1L3 TFAM JAK1 MAML2 PRKAG1 ELOB ACOT4 DEFA1 HAMP IGFBP3 TAOK1 MAP2K6 ATM ATP1B2 GBP5 FGFR2 ADCY1 CCL23 AQP7 ELK4 NF1 DUSP5 NRG2 NLRP6 TRADD G6PC3 NPRL3 LAMA1 TLE2 TRPV2 TNFRSF10B FST RASSF5 MAP3K2 RCAN1 THSD4 OPRD1 SREBF1 LAMB2 PRKD3 CASP7 CRHR1 SIPA1 ITGB2 PFN4 IFNW1 AKT2 TANK RHOA PPP1R12A SORBS1 SLC16A2 AOX1 ITGB4 ITGAV PTCRA PDHB PLCZ1 LPAR5 TLE1 PTK2B FGF19 KAT2A PLA2G3 FABP5 PLA2G2E CYP2J2 MECOM CASP3 RASGRF1 CAMK2B SMAD4 MMP14 PLA2G5 NUMBL GYS1 FGF22 SPOPL CYBA USP7 CCR1 TCL1A VTN IFNA16 PGAM5 CACNG3 IFNK INHBC COL4A3 SLC27A1 CAMP CAT PRKAA2 PRKAR2B CCKBR IKBKB CACNG5 PHKB ACSL1 EIF4EBP1 CXCR4 RPS6KA5 CAB39L CDKN2B FGF20 FHL1 VEGFD FGF4 PHKA2 OAS3 TEAD1 CYTH4 ETS1 CCL18 PGR F2RL3 PCK1 LAMA4 FZD10 CDKN2A IFI16 PPP1R12B EDNRB DIAPH1 CBL ACAA1 CTBP2 MAP1LC3B TPCN2 GDF5 KRT36 CSF1 CCNA2 MED17 CARD9 SESN2 COL4A5 PYGL GRIN1 STRADB ROCK1 BBC3 CSF2RB NOX1 MST1 SLC7A5 EGR1 RALGAPB COL4A2 SLC38A9 CCL22 FLT3 ITGA6 KCNU1 CALML3 CASP5 DEPTOR PFKP DOCK2 PGAM4 TGIF1 FRZB TP53BP1 ITPR3 LTB FABP7 PDPK1 THRB CRLF2 CIRSR ARHGDIA SLC8A1 CCL5 MYLK3 GYS2 ITGAL GLI1 GRM6 PPP2R2C RYR3 KLF2 CSF2RA SCRIB SEC13 RET RAP1A BCL2L1 DEFB4B WNT9B SIAH1 ITPKB ATXN1L LGR5 PLA2G4A BTC HSP90AA1 SGK2 CCNB1 PPP2R1A MOSMO ACSBG1 ATG5 PIP5K1A CD3D BDKRB2 MAPK13 PERP PPM1D FABP4 PLIN5 PHLPP1 DEFB4A TCL1B TLE7 TELO2 ALDOC GH1 HSPA8 MAPK10 RYK MST1R MED12 GPC4 RASA3 ASAH2 STK11 BECN1 WAS SLCO1C1 CSF3R PTPRF PRKACG CACNA1G IL10 HTR7 LAMTOR4 HSPA6 STEAP3 PSEN1 TRPM2 ITGB8 FMOD IFNE PLA2G1B ARHGEF12 RELA ADRA1D NR4A1 SLC8A2 RRAGC LAMA5 IL13 OXTR CD19 IFNAR1 TLN1 CCL2 SIPA1L2 ITGA4 HTR1D ARNT IL7R ATP6V1F STAT1 IL27RA PMAIP1 STMN1 NKD2 PPP2R3C PARD6B MAP2K2 THBS3 APC RASSF6 NOD2 CXCL10 DAPP1 WWTR1 MCU CHRM1 RXFP4 SLC2A1 S1PR3 TAB1 ACADM RRAGD KCNMB1 CARD18 ABL1 GBP3 TXNIP CD22 SIKE1 MMP2 CDC42 IL9R CUL3 SESN3 IL5 RBX1 HHIP AGTR1 PAK3 CACNA1H CUL1 DTX2 MCOLN1 ATP1A2 TAB2 RAG1 BOC PANX1 PDE4B PPP3R1 ULK2 LTB4R2 ADCY10 IL20 EFNA3 PFN3 CAMK2A FGFR1 CLEC7A SMPD2 ATP6V1G3 GLI2 PPP2R5A POPDC2 OXT RXRB ACSL4 ANGPT4 S1PR1 ACACA TFRC CHEK1 COL4A6 HCAR2 PLA2G6 ATP1B3 PIK3C3 GAPDH LDHAL6B GHR CFLAR DEFA5 PIK3R2 EFNA1 GRIN3A KRT27 RPS6KA4 GNAI1 PRKAA1 CSNK1E CERS4 RASA2 PCK2 COL4A1 IL2RG EEF2 PPARA PRKD1 KCNMB2 ESR2 XIAP NCK1 LILRA1 TGFB1 TNFSF13B PIK3R6 GIP ASAH1 IL20RB TEAD4 APOA5 HTR1B TNFRSF10A TAOK2 PPP2R3B ADRB3 SLC16A10 GRK2 PLAAT2 LILRA6 RSPO2 CCL15 CRB2 CLCF1 LAMTOR1 GNAL CXCL2 GRK1 TRPC6 FZD2 NCF1 ACOX1 CACNA2D1 EFCAB7 CDON TLR3 SMAD7 ELAVL1 ATP6V1B1 ARHGDIG APOA2 CBY1 SYNGAP1 CCNG2 DUSP3 GNG12 DGKK PRKAR1A GSDMD FZD8 YAP1 NFKBIB STAT2 GUCY1B1 PRKCB GH2 AGPAT3 RRAS2 SPP1 GRB2 MFNG FOXO1 GRM3 PPP2R5C DLG5 COL3A1 EGLN3 SLC25A5 PGAM1 LPAR2 DBI RALB PPARG IL6R LLGL1 KRT14 PHLPP2 PRR5 THBS1 TGIF2 WNT10B ID1 CERS1 DTX3L IFNA7 CCR9 NOTUM PSENEN PPP2R5B PLD2 MAPK4 CCN4 FOSL1 CHAD CISH CACNA1F GSK3A G6PC2 PLAU CD3E FGF23 GCG GCGR CXCR1 WNT16 HRC PLPP2 INPP5D ITCH DTX3 CARD6 TIAM1 MAP3K20 GNG8 IRF9 VWF HCAR3 CREB3 TRAF1 FABP1 SIK2 PTPN7 MUC5AC KRT37 RSPO1 FKBP4 ERBIN CCND1 IL2RA MAPKAPK3 ATF6B SCP2 PPARGC1A KRIT1 NCOA3 FPR1 STAM TLE3 ADORA2A CD36 SLC27A4 GATA4 SOCS2 IFNGR1 CTSD SHC2 ADIPOQ IGF1 PDE1B ARF1 HGF CX3CR1 ITGA2 GLI3 CSNK2A1 CX3CL1 SPOP MAP1LC3C MAPK15 KRT24 GUCY1A1 PIAS1 MAP3K13 TAOK3 JAG2 CACNA1A CPT1A PORCN RGS2 TNFSF14 GTF2IRD1 CCR8 ENO2 PLCD1 GRIA3 ITK TRDN PKN1 HEY1 ACVR2B LILRB4 HDAC3 MYL9 CERS6 ABL2 NRF1 CPT1C ATP2A1 RXFP3 SGPL1 PKN3 MAP3K14 IL1RAP ADRB1 CASP10 DLL4 PRKCQ SPTLC3 PYGM IL17RB MYL6 PLCG1 DGKB IFNA5 CACNA1D CXCL8 CAMK2D FLT1 BIRC2 NOS2 WNT7A IRS4 IGSF1 SOCS6 HRH2 PPP4R3B ANAPC5 RIPK2 S100A9 RCAN2 RASSF1 CSH2 ACTA2 KAT2B HES5 TIRAP PDE4A PPP1R12C SIRT1 CALM1 SOCS3 SHC3 TYK2 GRIA4 NTRK3 RPS6KA2 EXOC7 RIN1 SPTLC2 MYL2 TRPM7 RALBP1 ACER1 SLC3A2 TAB3 TRIM25 ITGB5 IL10RA SYK DNM2 P2RX3 CNGA3 S1PR5 CD247 BAG4 CTNNB1 CD40LG IL15 ITGA3 JAG1 TSHB PPP3CB CALML6 FARP2 FZD9 HKDC1 HHAT ACVR1C SCD5 LPIN3 DTX4 TGFA AFP MYLK4 CD28 PDGFC BCL10 RAPGEF4 APELA KCNK2 VIP MUC5B CHRM2 CD38 LAMTOR3 CYP1A1 NODAL THBS4 FAS LTA AXIN2 FBP2 IL12RB2 MAP2K4 FABP2 PTPN5 PLCB3 PYDC2 WNT1 ETS2 AGER EGLN1 ESR1 IHH PRL PRKCE PIK3CB CAMK1 IL4R RIPK3 FOXG1 ADIPOR2 SMURF2 CD8B2 ATP2B1 SOX2 PALS1 GRK6 GNRH2 ADCY4 LGR6 GNA15 MED12L HSD3B1 GNA12 GPSM3 HMGCS2 NOD1 PPP2R2A SMO DLG1 SOCS5 HTR1A CXCL1 MAP3K6 CTSK TRIP10 FN1 KCNMB3 FGF3 DEFA4 FASLG VDAC2 TLR5 IL9 JUN APCDD1L FBXO32 HSPA1L EVC ACTB WDR59 CDC25B CSN2 CTNNBIP1 NGFR LATS1 PYCARD GNAS GPER1 CLEC4E LILRA2 PRKCI CCL4 NCOA2 GHRL SMAD2 CREB3L2 CYP17A1 GAB2 BMP2 FGF8 APH1A GBP7 PPP2R1B RUVBL1 CASR IRF1 ITGA5 DLG2 IL11RA PATJ WDR24 JAK2 RPTOR KRT38 TRHR INHBB CACYBP PLTP IL26 PPM1B PRICKLE2 MAP2K5 ATP2B3 LDHAL6A DAAM1 SMAD1 INVS RASA4B RLN3 CXCL3 IL17RC CCND2 ACVR2A IRAG1 PIK3R3 CCL21 ACSL3 COL2A1 P2RY1 IL2 APLN HMGCS1 EGR3 LCP2 STRADA PPM1A CACNA2D2 EI24 MEF2C TICAM2 PDCD1 MCOLN3 DVL1 LYN MAPK14 CPT2 RAPGEF3 IFNA8 BRCC3 RASGRP2 GRM5 TF FGF9 PLA2G2D SIVA1 ATG16L1 SOST INSR PDHA2 RAB8A CXCL12 PFKFB4 ELMO1 ME3 NKD1 GALT TP53 BCL6 EHHADH CD14 RXFP2 MOB1A GBP1 SPTLC1 ATP2A2 MLKL THEM4 IL2RB DAAM2 KRT16 IKBKG YWHAZ PYDC5 SERPINF1 IRF7 NPR1 PPP1R3D PPP1R3B IL17B TBC1D4 FLOT1 MLST8 NEK7 CCDC88C GNGT2 KRT12 ZMAT3 CLEC6A NAMPT ATP6V1E2 DGKQ DHX33 IFNAR2 PIN1 CYP27A1 TNN MMP3 HK1 KSR2 CARD14 UBE2I GNB3 FADD RASAL2 MAP3K11 KCNJ9 MAP3K4 RELB CBLB PTGFR JUND CR2 TNNI3 CCL4L2 PPIF NPRL2 IFNL2 PRKCG RPS6KA3 PIAS3 PDGFD PRKAB2 CYP19A1 ATP6V1E1 YWHAG MALT1 PFKFB1 RGL2 SGMS2 ERBB4 STIM2 AKT1 IFNA13 IL21R RFNG MAP3K5 PPP4C SOCS7 FSHR CTNNA2 IFNA10 PPP2R3A MAPK12 GIPR ADCY6 RICTOR RAF1 IFNA14 LCK IL15RA S100A7 OTUD5 WNT5B RAB2A ITPR2 MLYCD LAMC2 WNT4 RASGRF2 IL3RA PRKCZ DEGS1 FFAR2 LAMTOR2 BMPR1A PDGFA IL17RA COP1 CPT1B CNGB1 INSL5 CREBBP WNT3 VASP ITGAM TBK1 BAX KIDINS220 JUNB KRT31 FGFR3 KRT15 CALM3 RASGRP3 SIN3A ELK1 PDGFRB CIDEA GABARAPL1 PLK2 CERS3 NCOR1 DUSP9 NTSR1 PLA2G4B MAPT CCR6 GTSE1 MET ATP6V1D CCL7 CXCL16 CTSB UBC SST MED13L ACSL6 ARRB2 GNA14 CYTH2 ATP6V1B2 PPP1R3F S1PR2 SFRP4 CERS2 CACNA1I GNA13 FASN NPPC PLAAT3 ACOT1 LAMB4 CREB3L4 DGKZ ATP1B4 POPDC3 AVPR2 NLK SOCS1 PFKFB3 GRB10 LAMA3 PTPN2 HK2 ITGA11 DLL1 NTRK1 FGF1 IRS2 CTNND2 WNT3A HTR5A CRHR2 ID4 KRT35 YWHAE ITGA10 MYH6 PDE1C AZI2 DISP1 CLEC4D PRKACB CXCR3 PLIN2 FLNB GFAP AVP ADCYAP1 SKP1 LILRA4 LILRB2 EGFR TGFB3 GNG4 CCL17 MAML1 PLAT DRD5 CCR7 NPY1R CD40 CCN2 CCL20 GTF2I MED14 KCNJ5 SKP2 PKN2 CACNA1B SHARPIN ALDOB NLRC4 MAP2K7 DGKI IFNA21 LTBP1 ICOS ATP2B2 MAP4K1 PLA2G4E FZD5 CASTOR1 ACSL5 KCNMA1 NLRP12 CALM2 MED1 AXIN1 CACNB1 GRIN3B GK2 ITPKC IRF5 DUSP6 DDIT4 FRS2 PDE4D NOTCH4 CUL2 PLIN4 ADCY5 F3 SLC2A2 WNT2B BIRC5 ATP6V1G2 WNT6 GREM2 SH2D2A CCR10 DUSP2 ACOT2 KRT32 CASP8 CAB39 F2R SHISA5 IL12RB1 PFN2 CYP1B1 CYP7A1 ZFYVE16 SETD7 EDN2 TNFSF10 HES1 HDAC5 PPP3CA PIK3CG DKK4 VHL NFKB2 BNIP3 STAT5A AGPAT2 REL RHEB KIF7 FBP1 SMPD1 DIO3 IL17C CHD8 RASGRP1 TEAD2 AREG AGPAT4 AGT NOS1 GBP2 CDKN1A TEK RXRA HSP90B1 FOXO3 CD86 GABBR2 TGFBR2 GRM2 LAMB1 LILRA5 FXYD1 SHOC2 VAV2 SERPINE1 E2F5 GK LCN2 IL1A ITGB1 SPHK2 FNIP2 GUCY1A2 MAPK7 SMAD3 CCL3L3 STAR NPY TPTEP2-CSNK1E ERBB3 SH2B2 ICAM1 GDF6 LEP TCF7L2 PLA2G12B NPPB GABARAP EGLN2 GNGT1 CSF2 ATF2 ELOC TBL1X MDM2 CACNG6 RGS14 LRP6 CAMK2G SOX17 CNTFR YWHAQ THBD CACNG8 MAVS NR1H3 IL18R1 LEFTY1 PIP5K1B SH2B3 OAS2 ALOX5AP CSNK2B CDC37 VDAC1 PTPN6 HRAS RAC1 MKNK2 MAML3 RHOQ VAV1 CYBB CASP4 ID3 P2RX2 RIPK1 ITGA7 MAPKAPK5 PDHA1 EVC2 GNG7 CSNK1G3 GRIA2 TPCN1 LDHB MEFV WTIP MAP2K1 CCL13 RXFP1 MAPK11 MYC HBEGF ACER2 DIO1 MPL PRKCA CXCL5 P2RX4 NCK2 GRK3 PDE1A PLA2G4D MFN1 PFKL DEPDC5 SLC27A6 TSHR RPS6KA1 MED13 HMOX1 IL10RB TRAF2 ATR GNAI2 ABCC1 NFKB1 FKBP5 IL31 KRT18 TRAF6 IL23A USP25 RIGI RSPO4 ADORA3 VDAC3 RAB10 CREB1 RBL2 PRR5L CEBPB CXXC4 LLGL2 DHX58 MCL1 KCNJ14 IRS1 MAP4K3 PFKM FZD3 COL6A3 RAC2 GPHB5 HCAR1 LPAR6 SAV1 PRICKLE3 MEF2D DLL3 TLR4 STAM2 CYLD HCK PRICKLE4 HTR2A CXCR5 PDE5A ADGRB1 CACNG7 TXN2 CACNG4 MAP2K3 GRM7 SOD2 PRKG1 HDAC4 PRKCD IL17D IL5RA MYH7 KRT34 SHH DUSP1 SEH1L TACR1 ERBB2 ID2 HEY2 BCL2L11 GRIA1 RBPJ STAT5B SLC8A3 ATP6V1C2 SMAD6 ATP6V1G1 IL12B CTLA4 BCL2A1 CTBP1 TSC1 FOSB FGF5 SGMS1 ADCY3 FCER1A GRM8 ADCY8 PTGER3 MAP3K1 CCL28 PLA2G12A NLRP7 EVL GAS1 AIFM2 NOS3 NOTCH2 TFDP1 IL22 RAB5A RAB5C MMP7 PPP1CB PPARD COL6A1 CCNB2 PLA2G4C MYLK SESN1 HK3 MAP4K2 MYL4 IL17RE ADRA2A BTRC RALA HTR1F KCNJ12 KRT40 GRIN2A IL3 PLCB1 FCER1G OLR1 IL19 NTF3 CER1 CDKN2D AJUBA PDGFB CACNA1C IL17A PPP4R3A GADD45G RYR2 ACADL PPP5C LSP1 PDK1 PRKG2 IRAK2 NSMAF COL6A2 FOXO4 PTPRR PPP3CC INHBA CSNK1A1L NCSTN HTR2C MTOR MAP4K4 FGF21 PIK3AP1 PDGFRA SOCS4 ARRB1 GNG10 TRAF3 CCR5 FGFR4 ATP1A3 CRKL IL7 DLG4 INHBE HSPA2 PLA2G2C CGA LEFTY2 SH2B1 PPP1R3A KRT17 TLR1 PPP4R3C HJV KRT25 SOX9 ITGA8 IL13RA2 PIK3R5 PTGER1 HCN4 CCL27 GSK3B HTR1E AIM2 SLC9A1 MAPKAP1 HEYL GRPR CD79B BDKRB1 GNA11 BMPR2 MAGI2 APCDD1 GBP4 IRAK1 CCNA1 FZD4 PRKACA PAK4 CACNG2 PAK2 DUSP4 MTCP1 PLCB2 NLRP1 KRT9 GADD45A HSD17B1 PXN CNGB3 CACNG1 WNT8B RYR1 FYN TFF1 RASGRP4 NRG4 APAF1 KCNJ18 SGK3 NGF FRMD6 S1PR4 XCR1 RALGAPA1 KRT26 IL23R TNFAIP3 CXCL11 DUSP16 RRAGB CLEC1B PIDD1 OPRM1 ADRB2 FGF17 ACOX2 SLC27A5 RPS6KB1 CCL14 SMURF1 FSHB PLCE1 IL4 CD80 KSR1 CHUK LDLR RGMB PGAM2 P2RX1 DCN DNM1 CTNNA3 ENO4 KCNJ4 TP53BP2 VEGFC TIMP1 IL21 PKM

Column: mmc2.xlsx-interactions-interaction
Caption: Multimedia component 2
Genes (606): PLN PLCE1 SYK PIN1 CDKN2A CREB3 IFNB1 STAT5A PRKCZ FNIP2 RRAS2 TELO2 RALGDS PIM1 NOG GDF7 PTK2B DISP1 NOD2 IKBKG RIN1 TXNIP SNW1 ADORA2A CYBA RXFP4 TLR6 CACNG3 MAPKAPK3 STK3 NGF APC2 CASP8 BTC DEPTOR SIKE1 NOS3 NLRC4 NOS1 SLC38A9 IL6 FASLG ERBB4 RASGRP1 ESR1 RAC1 TRIP6 FOXO3 LATS2 RBCK1 FSHR CIDEA ADIPOR1 OPRM1 HBEGF EXOC2 PPM1A MAVS GPC4 CHD8 ACTB MAPK8 LYN EGF CBLB GNA12 GLI3 PPP4R3C GNAQ SMO EGLN2 CARD9 NF1 PSEN1 CLEC4D PREX1 TXN2 SERPINE1 FST RAPGEF1 IRAK1 NKD1 AGT SOX17 INSL5 TLE7 RGS2 ERBIN NFKB1 SIAH1 GNAI1 SREBF1 FRS2 VANGL2 PRKCB PORCN MAP2K4 NPY PPP3CA NOTUM ELK4 PFN3 HOMER3 RAPGEF3 CHRM1 MAP2K5 RASSF1 IGF1 WNT5A TRDN NTRK2 MAPK8IP3 ZAP70 EGFR ARHGEF12 BDKRB2 CREBBP MLKL NAMPT CD40LG THBS1 CLEC6A GNA13 BRAP RALA ITPR1 PTPRF CHEK1 JUN ROCK1 ATP2A1 MAP3K20 FXYD1 INS RBPJL SIVA1 TGFB2 HTR7 NLRX1 PTK2 BRAF MAP2K1 TIAM1 LFNG PLCG2 PPM1B IFNG JAK2 HIF1A IL6R CBL TNFSF14 MAP3K6 DAAM1 DUSP10 OTUD5 CAMK2A EREG FOXO1 DDX3X DAPP1 MFN1 INSL3 MYC WNT16 TNFRSF1B PATJ BCL2 ARF1 RSPO1 IRAK3 VEGFA AFDN IL1R1 PAK1 ITCH PLD1 LEF1 S1PR2 BAMBI CASP10 TLR2 PARD6A MEGF8 MAGED1 GNAO1 RALBP1 BTK BCL2L1 CRK SORT1 PLCB1 MRAS MAPK1 PDPK1 RGMB EVL NR4A1 PIK3R6 MDM4 MKNK2 LEFTY1 CYSLTR1 TNFAIP3 PLCZ1 TGFB1 SPOPL IRF1 CD14 PIK3AP1 SLC3A2 GAB2 TKFC RYK PPARGC1A USP25 SRC OXT TGFBR2 KDR GNAS PGAM5 ARAF NTRK1 EVC2 PDGFA CSNK1A1L INHBB MAP3K8 MGRN1 AGTR1 PRKAG2 SMAD6 CLEC1B KCNMB2 IFNGR1 CRTC2 NSMAF CYLD APLNR RRAS S1PR1 DLG1 GAS1 TYK2 TLR5 RAF1 RXFP2 MAP3K1 APAF1 PPP5C FADD STK11 DIAPH1 WIF1 GPRC6A PLCG1 CSF1R RIGI SOX9 SOCS4 EDA APBB1IP DAB2IP LAMTOR3 DUSP3 WTIP NTF4 BMP2 GRM1 IRAK4 ATG5 NEO1 HNF4A RPS6KA5 FOXO4 MAP3K11 ABL1 PRKCE AMOT MYL9 FYN KIDINS220 RIPK2 RASA4B PIK3R4 VAV3 AKT1S1 IKBKE TLN1 PHKA1 MAGI3 GPER1 XIAP FAS CASTOR2 TSC1 TANK HHIP ADRA1A STAM2 ID1 PRLR ADRA1D NFATC1 MAP3K2 TBL1X CYBB KNG1 NTRK3 MATK PRKCA TAB2 AGAP2 RBX1 RPS6KA6 ATR ATXN1L SLC7A5 CTNND1 AXIN1 ISG15 CLEC4E MAP3K3 CYCS GNRH1 RNF125 PTPN1 LTBP1 YWHAQ RICTOR TAOK3 PLCD3 NGFR FLCN RALGAPA1 KSR1 SKP1 CASTOR1 RPS6KB1 PTPN2 KRIT1 CTNNB1 CD247 ADRB1 LCP2 RASA2 NOTCH1 BLNK CHEK2 ARF6 RAPGEF2 MAP3K13 FOS RHEB CFLAR TRAF3 IGF1R MAP2K6 CUL3 IFNAR1 GADD45G RASSF6 NFATC2 STAT1 HRC SIK2 POMC TRAF6 GCG CUL1 PRMT1 GLI1 PPP2CA DLL3 JAG1 APCDD1 MAP3K14 ZNF274 EDNRB CHUK PTPN11 WNT11 CDC42 BECN2 TNF NRG2 RASSF5 TRAF2 PXN MAPKAPK5 RPTOR KLF2 BDNF MAP2K2 NOD1 RPS6KA4 TNFRSF11A DHX33 EXOC7 MAP4K4 BIRC2 ATP1B4 ARRB1 CTNNA1 S1PR3 NPPB IFNA1 CPT1C KCNK2 TRADD BMPR1A PYCARD STAT2 PRKAA1 THRA ADCYAP1 RHOQ KIF3A KITLG RGL1 NRG3 CD28 RNF43 MIOS PRKCD ADORA1 CTNNBIP1 ADIPOQ PAK4 CAMK1D BAX KIF7 TBC1D1 MAPK8IP2 GPHB5 INHBA SUGT1 NOTCH3 HDAC5 PPP1R1B FMOD MAP3K5 PTPN6 PRKG1 SENP2 MECOM ZNRF3 SH2B3 GNA11 MAP3K4 TSC2 RIPK1 TNFSF11 STIM2 CDH1 RXFP1 SHOC2 MAP2K3 PTCH1 RELA SMAD1 GRB2 SST MAPK14 ATG12 MYD88 MAPKAP1 JAK1 POPDC1 ELAVL1 TTI1 IGFBP3 MYLK4 IRF5 CEBPB MAP2K7 CASP3 CAMK4 BCL3 GPR161 ELK1 RELB OXTR PPP1CA IHH PRKCQ IRF3 INSR BMPR2 IL10 ARHGDIA VIP NRG1 CGA FBXW11 GAB1 GNB5 ATF4 MLST8 TP73 IFIH1 FGR MAP3K7 CTNND2 MAPKAPK2 PIK3CA CSF1 S1PR5 PRKCI CD38 PPP1R12A TLR7 TP53 CACYBP DHX58 DAXX CD40 FLNA NPPA EIF4EBP1 SRF RASA1 PARD3 TRIP10 TAB1 PRDM4 ECSIT PLK3 MDM2 GIP PYDC1 ATM CER1 NPPC GNRHR IKBKB CXXC4 NLK ADCYAP1R1 NTF3 CASP9 GRAP2 TGFBR1 PRICKLE1 GSK3B HJV NUMB IGSF1 CISH PRL PDK1 MAP4K3 ERBB3 GNA15 MAPK7 GRK2 GNAL DCN HSP90AA1 LEPR SUFU CLEC7A OPRD1 YAP1 MTOR S1PR4 SH2B2 TNFRSF10B LHCGR CNR1 MMP2 SMAD4 STAT3 TGFA ACACB SHC2 CTBP1 THRB CYTH4 CALML6 CTLA4 SOS1 TNFRSF1A MMP14 NCK1 CARD16 GRB10 RASGRF1 PRR5 CASP1 SOCS3 FRZB DVL1 IRS1 PPARA IL1B TBK1 MAP3K12 FCER1G PALS1 FZD10 ITK ADAM17 INVS IRAG1

Column: mmc2.xlsx-interactions-Unnamed_1
Caption: Multimedia component 2
Genes (623): MAP2K5 SLC2A2 AXIN1 ACTB RAPGEF5 ZAP70 PIK3R4 PATJ RBPJL EIF4B TBK1 PARD3 FBP1 PTPN6 CALML6 RPS6KA6 KIF3A ECSIT SIPA1 DDIT3 ITCH NTRK1 TGFB1 CSF1R PTCH1 GRAP2 CARD9 CASTOR2 IL17D F2R THRB PDHA1 PRKCZ EDA2R CCND2 RBX1 TNFSF11 TGFBR2 FCER1G LIPE RASSF1 IL1R1 RHEB CCL17 MAVS NPY DLG1 BMP4 FOS ISG15 MAPK7 CTNND1 RALGDS DDB2 PLAT STMN1 FBXW11 EGFR CREBBP TH TXN2 RAB5A NOS2 LEF1 GABARAP GNA13 ADCYAP1R1 NFATC1 SLC7A5 BMPR2 TTI1 IFNW1 CLEC7A MAP3K1 TNFRSF1B PLIN1 MMP14 LAMTOR3 GNB5 G6PC1 BIRC5 MTOR CCNG1 MAGI3 MAPKAP1 NFATC2 NPR1 EIF4E IFNK RXRA KCNJ18 TRIP10 GALT PPP2CA SMAD3 IRF1 ERBB3 PLCG2 BMPR1A GAS1 FYN ARF6 MMP13 RIN1 RBL2 EXOC2 PAK1 RGS2 SORT1 TGFB2 NCF1 PDPK1 SMAD4 PPARA FASN PPM1D IRAK1 IFNA1 HHIP ARAF CLEC6A STAT2 CARD11 IHH GNAI1 CASP10 JUND TBC1D1 IRAK3 CD79A EGR2 NPRL2 HSP90AA1 LYN HJV ACVR1 GSK3B PRKCA CCL3L3 CEBPB ACOX1 CPT1C VANGL2 HOMER3 DHX33 SELE DAPP1 ZNRF3 CCND1 LTBP1 CASTOR1 CCNA2 FZD10 TXNIP AFP PREX1 PFKL MYD88 SLC3A2 AMOT SGK1 CFLAR CARD10 ATP2A1 STAT3 RPS6KA4 SMO S100A9 LPIN1 WNT4 EVC2 GPR161 LTBR ORAI2 IKBKG REL MCL1 LCP2 CD38 ADCY1 RRM2B CLIP1 SERPINE1 PRICKLE1 IL1B RNF43 CUL3 CRK NRF1 PLCE1 CD36 ITGA2B CCL2 TIAM1 TYK2 FAS FADD STAT1 ATP1B4 RPS6KA5 DDX3X CASP8 PPP1CA ITK TNF JAK2 IRF5 PTK2B SIAH1 SIVA1 MYH6 TRAF3 MDM2 PIN1 MAP3K14 ZNF274 PLCB1 ITPR1 FOXO3 PAK4 PERP ARHGDIA RASA2 ZMAT3 ESR1 NEO1 KIF7 SLC2A1 MLST8 RYR1 PXN KSR1 PRKCI GDF7 CCL11 IFIH1 S100A8 SH2B3 SH2B2 PPARD CASP7 LHCGR FOXO1 AMHR2 COP1 GRM1 DAAM1 MAPK8IP3 MAP3K11 CDKN1B TANK BTK ATG5 ADORA1 UCP1 SRC ACACA EGR1 GRB2 RELA IKBKB SOCS3 MLYCD MAP3K7 CASP9 MAP2K6 MAP1LC3C RGL1 ELK1 SUFU YAP1 GPC4 MAP2K1 ADGRB1 BLNK CSNK1A1L THBS1 AGAP2 RASSF5 INSR IL6R POMC CSF3 VASP CAMK4 IRAG1 IGF1R ARF1 TRDN CACNG3 NPPB CHEK2 BCL2L11 DAB2IP TP53 RAC1 EVL AIFM2 SLC9A1 MAP2K2 EGLN2 CYCS INVS PRKCE RPRM CYBB MAPKAPK5 GNRHR SPOPL FOSL1 CYBA CDKN1A TRAF2 STK3 MAPKAPK3 MMP3 CD82 RASGRP3 PRLR IL18 PFN3 MAP3K4 HES1 NTRK3 GTSE1 IL10 GRB10 IGFBP3 NFKB1 PARD6A RAB10 CACNA1C MAPK1 ELAVL1 CDC42 GLI1 EDAR IL12A RAPGEF6 GAB2 MAX CRTC2 RRAS ERBB4 CYLD SKP1 TELO2 CHEK1 FLCN MAP3K2 RPTOR VEGFD NPR2 RIPK2 AGRP BCL2 MAPK8 TBL1X ATF4 AFDN GNAQ IRAK4 RXFP2 CAMK2A IFNG CD247 PPP3CA PRR5 TNFRSF1A TAB2 CHUK DNM1L BAG4 HEY1 PIDD1 GAB1 FXYD1 PIK3CA PYCARD IL6 HIF1A BRAF RELB MAPK8IP2 TAB1 GNA15 NCK1 IRS1 CDC25B CDK4 CD79B SOS1 JUN CASP1 MMP9 TP73 PRKCQ TRPC6 RRAS2 NR4A1 SUGT1 GADD45G MFN1 KIDINS220 RPS6 ADIPOR1 PPP1R12A NOTCH3 RAF1 MMP7 KSR2 KCNJ3 IKBKE GNAS GCK SPHK2 BCL2L1 SAV1 SCD APC2 PRKCD NFATC3 ABL1 STEAP3 SYK CBL RALBP1 BDNF BIRC2 HBEGF PTPN11 CAMK1D PRKAA1 CYP17A1 CISH BDKRB2 DAXX PRKCB RASGRP1 JAK1 TRADD EXOC7 JAG1 CXCL9 ATG12 S100A7A PIK3AP1 STK4 INS NGFR CACYBP MAPK14 INHBA PYGB CD40 ULK1 NOS1 PLN PLA2G4B KDR TLR6 NTRK2 LAMTOR5 MATK MAP3K5 RIPK1 CDH1 GNAO1 PHKA1 CLEC4D PPARG MUC5B HSPB1 LEPR TRAF6 SMAD6 PALS1 KCNK2 RYK PPIF FLNA MYLK4 CDKN2B NOTCH1 FGR MIOS ELK4 PFKFB1 IFNE CXCL8 RIGI TNFRSF11A MAPKAPK2 ACACB TLN1 MAGED1 RCAN1 SNW1 RCAN2 RXFP1 AGTR1 FASLG HDAC5 SREBF1 MKNK2 MAP2K7 APLNR BRAP SHC2 RAPGEF1 SLC8A2 CFTR YWHAQ ATF2 RHOQ PLK3 FNIP2 PIK3R6 PDE1A BECN2 PTK2 KCNJ8 LATS2 PKN3 CTLA4 SMPD2 ATP2B1 POPDC1 BCL3 MYL2 NSMAF PLCG1 WNT16 ARRB1 THRA TLR7 MOB1A NOD2 MS4A2 MYB CLEC4E ACVR2A EIF4EBP1 SFN MAP2K4 MMP1 AMH MEF2C PGAM5 DVL1 RCHY1 GNAL STAT5A HMGCR PRDM4 VAV3 EI24 ADCY2 PPARGC1A OXTR CHRM1 KCNMB2 NOD1 OPRM1 ACSL1 TLR2 TFAM SHOC2 GYS1 PTGS2 COL1A1 PIM1 IGF1 CREB3 PLD1 BAX PCK1 NOS3 RGMB IRF3 TSC2 HRC ITGB2 FSHR FRS2 TNFRSF10B MAP2K3 ADCY5 TGFBR1 LCN2 MMP2 PRKAG2 CUL1 CLEC1B VCAM1 CCL7 SMAD1 PDE10A EDNRB NLK SRF NLRC4 RASGRF1 MRAS IFNAR1 GNA11 KLF2 CASP3 RXFP4 WAS DISP1 F3 SESN3 ETS1 RALA IFNGR1 MYL9 CTNNB1 IFNB1 RICTOR RPS6KB1 MYC TPCN2
